Paper: PMC5574914
Gene lists read by software from the paper's tables and supplementary files (Rummagene). Names were converted to human gene symbols, whatever the organism studied; row order is not kept.

Column: 41598_2017_10129_MOESM1_ESM.doc-10-Genes
Caption: CD271, irrespective of the BRAF mutation status and therapeutic interventions (Supplementary information, SI; Table **S1**)  Supplementary information (SI)
Genes (130): SASH1 LMCD1 MAT2B MX1 CPD MGLL FZD8 SYNM PCSK5 LY96 SMAD3 AMPH CYP27A1 ST3GAL1 GRIK2 CCL2 FOXJ2 GPX7 CD96 MYLK EGFR H2AJ HLA-A SNTB1 MPP4 DSTN TAX1BP1 LGALS8 LOX RBMS2 GALC IGFBP4 PLCE1 REEP3 VAMP8 ZFAND2A UBE2L6 TRIM6 STARD3NL KAT2B CDH11 BASP1 OPN3 ECHDC2 PPFIBP2 SPTBN1 FRMD5 DUSP6 ICA1 GRK5 TNS3 PLK2 FAM43A ETV4 MICB PYGB SH3PXD2A RNF182 CYB5R2 AP1S2 UGP2 TBL1X SHROOM2 TENT5B DERA PSD3 WDFY1 INPP1 RP9 PAPSS2 SEMA3A SH3D19 SLC17A9 IRS2 LHFPL2 RASSF4 FAM174B ECHDC3 PMP22 SVIL PPCS IL1RAP ARMCX2 RFTN1 F2RL1 PARP12 SLC36A4 MAP1B P4HTM PDLIM1 KCNS3 SLC7A2 CPT1A FSCN1 NEXN DNAAF11 HSD17B11 MGST1 CD55 PRRX1 PRTFDC1 TCEA3 CMBL SERTAD4 GULP1 ARHGDIB TMEM106B MFGE8 TFPI2 DOCK10 MEF2C EFR3A SERPINE2 LSP1 WSB2 BTG1 PKIG TIMP3 ZNF671 NCAM2 LARP6 FZD6 EPDR1 GLIS3 GGCX SCP2 IGFBP7 CKAP4 PDGFRL WWC3

Column: 41598_2017_10129_MOESM1_ESM.doc-11-Gene
Caption: CD271, irrespective of the BRAF mutation status and therapeutic interventions (Supplementary information, SI; Table **S1**)  Supplementary information (SI)
Genes (5): AKT3 HPRT1 FGF13 HMGA2 CSPG4
